Gene lists read by software from the paper's tables and supplementary files (Rummagene). Names were converted to human gene symbols, whatever the organism studied; row order is not kept.

Genes (5): CHI3L1, EFEMP1, FGF7, MFAP5, PTX3
Column: fcell-12-1399319.nxml-TABLE_2-Target

Genes (35): ACTA2, ANK3, C1S, CCN5, CHI3L1, CLDN11, COL4A1, COL4A2, EFEMP1, FGF7, FLNA, G0S2, IGFBP5, INHBA, KRT18, LIMCH1, MALL, MFAP5, MGST1, MMP1, NEFM, PFN1, PLAT, PTGDS, PTX3, RPS2, SCRG1, SERPINF1, SFRP1, SOD2, TFPI, TFPI2, TGFBR2, TIMP3, TNFAIP6
Column: Table1.DOCX-0-Gene

Paper: PMC11264872
